Gene lists read by software from the paper's tables and supplementary files (Rummagene). Names were converted to human gene symbols, whatever the organism studied; row order is not kept.

Genes (9): HCAR3, HCK, IKZF3, LAP3, PPIL6, RIGI, RNF213, SCARF1, ZEB2
Column: pone.0307450.s001.docx-0-Hugo_Symbol

Genes (7): BST2, CMPK2, HERC6, IFIT3, OAS3, RIGI, TMT1A
Column: pone.0307450.s001.docx-1-Hugo_Symbol

Genes (7): CAMK1D, FANK1, PIP4K2A, PLEKHS1, PTPRE, SVIL, ZNF438
Column: pone.0307450.s001.docx-2-Hugo_Symbol

Genes (7): EPSTI1, HERC6, IFIT3, LAP3, MX1, OAS3, RIGI
Column: pone.0307450.s001.docx-3-Hugo_Symbol

Genes (7): BST2, CTNNB1, F11R, IFIT3, MPV17L, RIGI, RSPH10B2
Column: pone.0307450.s001.docx-4-Hugo_Symbol

Genes (584): A4GALT, ABHD5, ACBD7, ACOT9, ACSL1, ADAM8, ADGRE2, ADHFE1, AGAP1, AHCYL2, AHR, AK3, ALDH2, ALYREF, AMBRA1, ANAPC16, ANK3, ANKFY1, ANKRD11, ANKRD13A, ANKRD36C, ANKRD44, ANKRD45, ANKUB1, ANPEP, AP1S3, AP3S2, APOBEC3A, APOBEC3C, APOBEC3D, APOBEC3F, APOBEC3G, APOL1, APOL6, AQP9, ARHGAP15, ARHGAP26, ARID4B, ARIH1, ARPC2, ARPIN, ARRB2, ARRDC1, ARSD, ASAP1, ASS1, ATAD3B, ATG14, ATG2A, ATOSA, ATP1B1, ATP2A2, ATP2B1, ATP6V0D1, ATXN1, ATXN2, AZIN1, B4GALT5, BAIAP2L1, BASP1, BBC3, BCLAF1, BEST4, BICDL2, BID, BMPR2, BRAF, BST2, BTG2, C11orf58, C17orf75, C1orf141, C2orf81, C3, C5AR1, C6orf132, CA5B, CAMK1D, CAPN2, CAPN9, CASP10, CASS4, CATIP, CCDC28A, CCDC30, CCDC57, CCL28, CCND3, CCR5, CDC42EP2, CDH1, CDHR3, CDK10, CDK17, CEBPB, CELF1, CEP78, CFAP251, CFAP70, CFAP74, CFAP92, CFLAR, CHST11, CHST6, CIMAP1B, CIMIP5, CLPX, CMPK2, CMTM6, CNBP, CNPY2, CNTNAP3, CPD, CRCP, CREB5, CROCC, CSNK1D, CTNND1, CTSB, CYP20A1, CYRIB, CYSTM1, CYTH4, DARS2, DCDC2B, DDX60, DDX60L, DENND4A, DENND5A, DIAPH2, DLG1, DNAAF1, DNAH10, DNAH12, DNAH3, DNAH9, DNAJB6, DNAJC24, DNAJC5, DOCK4, DOCK5, DUSP18, ECE1, ECHDC2, ECT2L, EEF2K, EFCAB11, EFHC1, EHD1, EHD4, EIF2AK2, EIF3M, EIF4G3, ELAPOR1, ELF2, ELOVL5, EMP2, EPS8, EPSTI1, EXOC4, EXT1, F11R, FABP6, FAM107B, FAM120C, FAM20B, FAM227A, FAR2, FBXL5, FBXW10B, FCAR, FCF1, FCGR2A, FER1L6, FGD4, FGR, FHAD1, FITM2, FNDC3B, FOS, FOXK1, FOXN3, FOXO3, FPR1, FRMD4B, FUT2, GBP3, GBP4, GCH1, GCNT2, GFPT1, GK, GLA, GLUL, GNAI3, GNB4, GNG2, GNL3L, GNPNAT1, GOSR1, GPALPP1, GPT2, GSDMB, GSR, GTF2H3, HAPSTR1, HCAR2, HCAR3, HCK, HDAC9, HERC6, HIF1A, HLA-DOA, HOMER2, HPCAL1, HSH2D, HSPA4L, ICAM1, IFI16, IFI30, IFIT3, IFNGR1, IFT22, IGFBP3, IGSF6, IKZF3, IL1R1, IL1R2, IL4R, IL6R, INTS6, IPMK, IRAK3, IRF9, ISG20, ITGAX, ITM2B, ITPKC, JARID2, JMJD1C, JUP, KANSL3, KAT8, KATNBL1, KDM4A, KIAA0513, KIF1C, KLF13, KLF2, KLHL27, KRT78, KYNU, LAP3, LARP1, LCP2, LDLR, LIMK2, LIPE, LITAF, LRRC36, LY6E, LYN, LYRM7, LYST, MACC1, MAGI1, MAGT1, MAP2K3, MAPK13, MAPK14, MAPRE1, MCTP1, MCU, MDM2, MDM4, MED15, MED18, MED25, METTL16, METTL25B, MMP25, MOB3A, MOK, MORN3, MOV10, MPV17L, MREG, MRPL30, MRPS16, MRPS21, MRTO4, MSRB1, MTHFS, MTMR3, MTRF1, MUC20, MUC4, MVB12A, MX1, MX2, MYH9, MYO1E, MYO1F, MYO9B, MYOF, N4BP1, NCF2, NCK2, NCOA1, NCOA3, NDEL1, NDUFS1, NEDD9, NFAT5, NFIC, NFIL3, NLRC5, NLRP3, NOCT, NOP14, NOTCH1, NPTN, NRG2, NSUN7, NTNG2, NUB1, NUCB2, NUMB, NUP98, NXN, OAS3, OASL, OCLN, OSBPL8, OSCP1, PAICS, PARP12, PARP14, PARP8, PARP9, PATL2, PELI1, PFKFB3, PGAM5, PGPEP1, PGS1, PHACTR4, PHAX, PIK3R5, PITPNA, PLAUR, PLEKHA2, PLEKHA7, PLEKHG2, PLEKHH1, PLEKHS1, PLSCR1, PLXNC1, PML, PNPT1, POLR2J3, POU2F1, PPCDC, PPIF, PPIL2, PPIL6, PPL, PPM1K, PPP1CB, PPP2R2A, PREX1, PRICKLE2, PRKCB, PRKD2, PRMT2IP, PROK2, PRRG4, PSMA5, PSMB2, PSMD12, PTBP3, PTEN, PTPRC, PTPRJ, PUM2, R3HDM2, RAB11FIP1, RAB2B, RAB31, RAB40C, RAB7A, RAB8B, RABGAP1L, RABGEF1, RAC1, RAET1E, RAPGEF1, RARA, RASEF, RASSF2, RASSF3, RBBP9, RBM47, RBM8A, RBMS2, RBPMS, RFX3, RHOA, RHOB, RHPN2, RIGI, RILPL2, RIN2, RNF115, RNF13, RNF149, RNF213, RNF24, RPL14, RPL37, RPL7L1, RRP36, RSPH10B2, RSPH3, RSPH4A, RSPH9, RYBP, SAMD15, SAMHD1, SAMSN1, SCARF1, SEC14L3, SEC16A, SEMA4A, SEMA4B, SERINC3, SERPINB1, SETD2, SGPP2, SH2B2, SH3BP5, SH3D19, SIGLEC9, SKI, SKIL, SLC11A1, SLC12A6, SLC25A13, SLC25A37, SLC26A2, SLC2A3, SLC35A3, SLC35E3, SLC35F5, SLC43A2, SLC8A1, SLCO3A1, SLFN5, SMCHD1, SMIM14, SMYD3, SNAP23, SNAPC3, SOAT1, SORBS2, SP100, SP110, SPAG17, SPAG9, SPATA13, SPATS2L, SPG11, SPI1, SPSB1, SRGN, SRPK2, SRSF3, SSH2, STAT1, STAT2, STAT5B, STEAP4, STK38, SUSD6, SVOPL, SYAP1, SYTL3, TAF13, TANK, TAPBP, TCF7L2, TECPR2, TEKT1, TEX14, TFDP2, TGFB1, THEMIS2, TIMM50, TIPE1, TJP2, TJP3, TLCD2, TLE4, TLK2, TLR2, TMCC3, TMEM127, TMEM165, TMEM170A, TMEM59, TMOD3, TMPO, TMT1A, TNFSF10, TOM1, TPCN1, TPD52L2, TPM3, TPM4, TRAF3, TRIM14, TRIM2, TRIM22, TRIM38, TRIM5, TRIM69, TRMO, TRPC4AP, TTLL10, TTLL9, TUFT1, TXNDC15, UBAP1, UBE2H, UBE2R2, UBE2W, UBXN7, UPP1, USP18, USP32, USP54, VASP, VAV1, VCL, VHL, VMAC, VMO1, VMP1, VNN2, VOPP1, VPS41, VWA2, WDPCP, WDR31, WDR74, WDR86, WSB1, WTAP, WWTR1, XBP1, XIAP, XPNPEP3, XPO1, XPR1, XRN1, YIPF4, YWHAE, ZC3HAV1, ZDHHC20, ZEB2, ZFC3H1, ZFP30, ZNF101, ZNF121, ZNF254, ZNF264, ZNF438, ZNF440, ZNF581, ZNF587, ZNF655, ZNF710, ZNFX1, ZSWIM6
Column: pone.0307450.s002.xlsx-SARS-CoV-2vsNormal-Unnamed_4

Genes (436): A4GALT, ABCA1, ABCC1, ACOT9, ACSL1, ACTN4, ADAM8, ADGRE5, AFF1, AGAP4, AHR, AMBRA1, ANAPC16, ANK3, ANKRD17, AP5Z1, APOBEC3A, APOBEC3C, APOBEC3D, APOBEC3F, APOBEC3G, APOL1, APOL2, APOL6, AQP9, ARHGAP15, ARID4B, ARID5A, ARL5B, ARL8B, ARRDC2, ASS1, ATF3, ATG7, B2M, B4GALT5, BACH1, BATF2, BAZ1A, BCL2L15, BCL2L2-PABPN1, BICDL2, BMAL2, BPNT1, BST2, C19orf12, C2orf81, C3, C6orf132, C6orf62, CAMK1D, CAMTA2, CAPZB, CASP10, CATSPERB, CBLB, CCR5, CD83, CDC42, CDC42EP2, CDC42SE2, CDK17, CDK9, CELF1, CFAP251, CFAP45, CFAP52, CFAP54, CFAP69, CFLAR, CHST11, CIITA, CLEC4E, CLXN, CMPK2, CNN2, CNN3, CRK, CROCC, CSF3R, CTBP2, CTNND1, CTSB, CTSS, CYP2B6, CYRIB, CYTH1, DDX60, DDX60L, DENND2C, DENND5A, DESI1, DIP2B, DLG1, DNAH12, DNAH9, DNAJC24, DNAJC5, DNAL1, DNASE1, DOCK4, DRC10, DYNC1H1, ECT2L, EHD1, EIF2AK2, EIF4G3, ELF1, ELF4, ELL, EPS8, EPSTI1, ERBIN, ETV6, EVA1C, EXT1, FAM107B, FAM20B, FANK1, FAR2, FBXO34, FCF1, FFAR2, FGR, FHAD1, FMNL2, FNDC3B, FRYL, FUT2, FUT6, GABARAPL2, GBP3, GBP4, GCH1, GK, GNB1, GNB4, GNG2, GNPNAT1, GOLGA3, GPBP1, GPCPD1, GPN2, GRB2, GSDMB, GSR, GTF2B, GTF2H3, H6PD, HCAR2, HCAR3, HCK, HERC6, HIVEP1, HIVEP2, HLA-DOA, HM13, HNRNPC, HNRNPF, HNRNPR, HOOK3, HPSE, HSH2D, HSP90AA1, ICAM1, IFIT3, IGBP1, IGFBP2, IGSF6, IKZF3, IL17RA, IL20RB, IL4I1, IQSEC1, IRAK2, IRAK3, IRF9, ISG20, ITGAX, JMJD1C, JOSD1, KANSL3, KCNN1, KDM3B, KDM7A, KIF13B, KIF9, KYNU, LAP3, LCP2, LILRA5, LILRA6, LIMK2, LIMS1, LITAF, LPGAT1, LPP, LRCH3, LRP11, LSM7, LY6E, LYN, MACC1, MAGT1, MAP4K4, MARK3, MBNL1, MCU, MDM2, MECP2, MED13L, MED18, MED29, MEFV, MGAT5, MOK, MON2, MOV10, MS4A8, MSI2, MSMB, MSRB1, MTMR12, MX1, MX2, MXD1, MYO1E, N4BP1, N4BP2L2, NAP1L4, NBN, NCOA3, NFATC2IP, NFE2L2, NFKB1, NLRC5, NPIPB4, NT5C2, NTNG2, NUB1, NUCB1, NUP98, OAS3, OASL, ORAI2, OTUD1, PACSIN2, PAFAH1B1, PAN3, PANK2, PARP12, PARP14, PARP8, PARP9, PATL2, PDS5A, PEX13, PEX26, PFKFB3, PGAM5, PGCKA1, PHC3, PIK3AP1, PILRB, PIP4K2A, PIP5K1A, PIP5K1C, PITPNC1, PLEKHA2, PLSCR1, PML, PNPT1, POLR1E, PPARD, PPCDC, PPIL6, PPM1K, PPP1R15B, PPP2R5C, PREX1, PRKD2, PROM1, PRRC2B, PRRG4, PSEN1, PSMB2, PSTPIP2, PTPN2, PTPRJ, PUM2, R3HDM2, RAB10, RAB1A, RAB27A, RABGAP1L, RABGEF1, RAET1E, RALB, RAPGEF1, RBM47, RBMS2, RBPJ, RBPMS, RCOR1, RERE, RHBDF2, RIGI, RIN2, RNF114, RNF130, RNF144B, RNF19B, RNF213, RNF24, RPL7L1, RSPH3, RSPH9, SAMD8, SAMHD1, SCARF1, SDE2, SDF4, SEC14L3, SEL1L3, SETX, SGTB, SHISA5, SIPA1L1, SIPA1L3, SLC12A6, SLC43A2, SLC4A8, SLFN12L, SLFN5, SLMAP, SMCHD1, SMIM14, SNX6, SOD2, SP100, SP110, SPATS2L, SPG11, SPIDR, SPN, SRPX2, SSR3, ST6GAL1, STAG2, STAT1, STAT2, STAT3, STK38, STK4, STX11, STX4, STYXL1, SUGT1, SUSD6, SYAP1, TAF8, TANK, TAPBP, TBC1D1, TBL1XR1, TFRC, TIA1, TICAM1, TIPE1, TMEM106A, TMEM165, TMEM170A, TMEM41B, TMEM51, TMEM67, TMPO, TMT1A, TNFAIP6, TNFRSF1B, TNFSF10, TNK2, TOR1B, TRAF3, TRIM14, TRIM2, TRIM22, TRIM38, TRIM5, TRIM69, TRPC4AP, TRPS1, TSHZ2, TSPAN1, TTC39B, TTC6, TTLL9, TULP4, UBAP1, UBE2D3, UBE2H, UBE2K, UGCG, USP18, USP34, USP42, USP9X, VAV1, VCL, VHL, VMP1, VOPP1, VPS9D1, WBP1L, WDR31, WSB1, XIAP, XPO6, XRN1, YWHAE, ZC3H12D, ZC3HAV1, ZDHHC20, ZEB2, ZFAND3, ZNF277, ZNF280D, ZNF440, ZNF562, ZNF581, ZNF708, ZNF710, ZNF737, ZNF852, ZNFX1, ZSWIM6, ZYX
Column: pone.0307450.s002.xlsx-OVIvsNormal-Hugo_Symbol

Genes (457): A4GALT, ABHD18, ACSF3, ACSL1, ACTB, ADGRE2, ADGRE5, ADIPOR2, AFF1, AHR, ALPL, ANKMY1, ANKRD11, ANKRD12, ANP32A, AOAH, AP1S3, APOL2, APOL6, AQP9, ARHGAP15, ARHGAP25, ARHGAP26, ARID4B, ARID5A, ARPC1B, ARPIN, ARRB2, ASAP1, ASB14, ATF3, ATF6, ATG14, ATG7, ATP11B, ATXN2, B2M, B4GALT5, BACH1, BAIAP2L1, BATF2, BCAS3, BCL2A1, BCL2L2-PABPN1, BICDL2, BID, BPIFB1, BRAF, BTBD9, BTG2, C11orf58, C5AR1, C6orf62, CAMK1D, CAMKK2, CAMTA2, CASS4, CBLB, CCAR1, CD300A, CD83, CDC42EP2, CDHR3, CDK9, CFAP251, CHST11, CHST6, CHSY1, CIITA, CIMAP1B, CIMIP5, CLEC4E, CLEC7A, CNN2, CNN3, CNPY2, CNTNAP3, COMMD2, CPD, CREB5, CREM, CRK, CROCC, CSF3R, CSNK1D, CTDSPL2, CTNND1, CUEDC1, CYP4F3, CYRIB, CYSTM1, CYTH4, DCUN1D3, DENND2C, DENND3, DENND5A, DENND6A, DIP2B, DNAAF1, DNAH12, DNAI1, DNAJC5, DNM2, DOCK4, DOCK5, DOCK8, DRC10, DRC8, DYSF, ECE1, ECHDC2, EHD1, EIF4G3, ELAPOR1, ELF1, ELF2, ELF4, ELL, ELOVL5, EML4, ERBIN, ETV6, EXOC4, F11R, FABP6, FANK1, FBXL18, FBXO34, FBXW7, FCAR, FER1L6, FFAR2, FGD4, FGR, FNDC3B, FOS, FPR1, GABARAPL2, GALNS, GK, GK5, GLA, GLUL, GNA13, GNAI3, GNAQ, GNB1, GNG2, GNL3L, GOSR1, GPBP1, GPCPD1, GPR132, GRB2, GSK3B, GSR, HCAR2, HCAR3, HCK, HERC4, HERPUD1, HIF1A, HIVEP1, HIVEP2, HLA-DOA, HM13, HNRNPC, HOOK3, HPCAL1, HPSE, HSP90AA1, HYCC2, ICAM1, IFI30, IFNAR1, IFNGR1, IFNGR2, IFRD1, IFT54, IGF2R, IGFBP2, IGSF6, IKZF3, IL17RA, IL1R1, IL1R2, IL4R, IL6R, IMPA1, IPMK, IQSEC1, IRAK2, IRAK3, ISG20, ITGAX, JARID2, JMJD1C, KANSL1, KANSL3, KATNBL1, KCMF1, KCNJ15, KCNN1, KDM4B, KIF9, KLHL11, KLHL6, KRTCAP2, LAP3, LARP4B, LCP2, LILRA5, LILRA6, LIMK2, LIMS1, LITAF, LMNB1, LRP11, LY6G5B, LYN, LYST, MACC1, MAEA, MAGI3, MAGT1, MAML3, MAP4K4, MAPK13, MAPK14, MAPK6, MCTP1, MED13L, MED18, MEFV, MKNK1, MOB3A, MOK, MS4A8, MSRB1, MTMR3, MTRF1, MTUS1, MXD1, MYH9, MYO1E, MYO1F, MYO9B, N4BP1, N4BP2L2, NBN, NCOA1, NCSTN, NEDD9, NFAT5, NFE2L2, NFIC, NFIL3, NFKBID, NLRP3, NOTCH1, NRDC, NUCB1, NUMB, NUP153, NUP155, NUP98, PACSIN2, PAG1, PCNX1, PELI1, PEX13, PFKFB3, PGS1, PHACTR4, PHC3, PHF20, PIK3AP1, PIK3R5, PILRA, PIP4K2A, PIP5K1C, PITPNA, PLAUR, PLEKHA2, PLEKHS1, PLXNC1, PPARD, PPIF, PPIL6, PPM1B, PPP1R15B, PREX1, PRKCB, PRMT2IP, PROM1, PSAP, PSEN1, PSMB2, PSTPIP2, PTAFR, PTEN, PTK2B, PTPN2, PTPRC, PTPRE, PTPRJ, RAB10, RAB1A, RAB27A, RAB31, RAB7A, RAF1, RALB, RAPGEF1, RARA, RASSF2, RASSF3, RBBP9, RBM47, RBM8A, RELB, RHBDF2, RHOA, RIGI, RILPL2, RLIM, RNF13, RNF130, RNF144B, RNF149, RNF19B, RNF213, RNF24, RP1, RPL14, RRP36, RSPH3, RYBP, SAMD15, SAMHD1, SAMSN1, SCARF1, SEC14L1, SEC14L3, SEL1L3, SEMA4D, SERPINB1, SESTD1, SGTB, SH2B2, SH3KBP1, SIGLEC9, SIN3B, SIPA1L1, SIX4, SKI, SKIL, SLC11A1, SLC12A6, SLC25A13, SLC25A37, SLC2A3, SLC35A3, SLC43A2, SLC45A4, SLC8A1, SMCHD1, SMIM14, SNAPC1, SOD2, SPAG9, SPI1, SPN, SPNS2, SQSTM1, SRGN, SRSF3, SSH2, ST3GAL2, STAT3, STEAP4, STK10, STK24, STK33, STX11, SUPT6H, SUSD6, SVIL, SYAP1, TAF8, TANK, TAPBP, TBL1XR1, TECPR2, TFRC, TGFB1, THEMIS2, TIA1, TIPE1, TLR1, TMCC1, TMEM116, TMEM165, TMEM170A, TMT1A, TNFAIP6, TNFRSF1B, TNIP1, TNK2, TOM1, TOP1, TPD52L2, TPM4, TRIM2, TRIM69, TRMO, TRPS1, TRUB2, TTC6, TTC9, TTLL10, TTLL4, UBAP1, UBE2R2, UBE2W, UNK, UPF3B, UPP1, USP32, VASP, VAV1, VHL, VMO1, VMP1, VOPP1, VPS37B, WDFY3, WDPCP, WSB1, WTAP, WWTR1, YIPF4, YWHAE, ZC3HAV1, ZDHHC18, ZEB2, ZFAND3, ZFYVE16, ZHX2, ZNF101, ZNF254, ZNF276, ZNF438, ZNF562, ZNF587, ZNF852, ZSWIM6
Column: pone.0307450.s002.xlsx-SARS-CoV-2vsOVI-Hugo_Symbol

Genes (458): ABCA1, ABHD17B, ABI1, ABR, ACOT9, ACSL1, ADGRE2, AFF1, AHCYL2, AKAP9, ALPL, ANAPC16, ANKDD1B, ANKMY1, ANKRD11, ANKRD12, ANKRD54, APOBEC3G, APOL6, ARID1A, ARID4B, ARL8B, ARMC3, ATF6, ATF7IP2, ATG12, ATG7, ATL2, ATP2C2, ATXN10, B4GALT5, BAG1, BASP1, BATF2, BAZ1A, BAZ2A, BBS5, BCAS3, BCL2L1, BCL2L2-PABPN1, BICDL2, BMPR2, BPTF, BRD1, BST2, BTBD19, BTBD3, C16orf46, C3, C5AR1, C8orf76, CALU, CAMK1D, CAMKK2, CAP1, CCAR1, CCDC146, CCDC170, CCDC40, CCDC60, CCND3, CCPG1, CD300A, CD46, CDC42SE2, CDH1, CDHR4, CDYL, CELF1, CEP89, CEP95, CFAP251, CFAP54, CFLAR, CGN, CHST6, CHTOP, CLINT1, CMPK2, CNN2, CNOT1, CNOT9, COMMD2, COQ4, COXFA4L3, CPD, CRK, CROCC, CSF3R, CSNK1A1, CTNNA1, CTNNB1, CTSB, CUEDC1, CYP2B6, CYRIB, CYTH1, DCAKD, DCDC1, DDX60, DHRS3, DHX57, DLG1, DLG5, DNAH12, DNAH2, DNAH3, DNAH7, DNAH9, DNAJC5, DNM2, DRC10, DRC9, DYNLT2B, DZIP1L, EFCAB12, EGFL8, EHD1, EHMT1, ELF1, ELF2, ENO2, EPB41, EPB41L1, EPHA2, EPS8, EPSTI1, ERBIN, ERN2, ERV3-1, ESRRA, ETV6, EVA1C, EXT1, EZR, F11R, FABP6, FAM107B, FAM149A, FAM20B, FAM222B, FAM227A, FANK1, FARP1, FBXL5, FCGR2A, FGD4, FGR, FLOT1, FNDC3B, FOS, FOXP1, GALNT3, GAPVD1, GATC, GBP4, GCH1, GIPR, GK, GNA14, GNB1, GPATCH2, GPBP1, GPBP1L1, GPCPD1, GRAMD1C, GSPT1, GTF2IRD1, GTPBP1, H6PD, HEATR3, HECTD1, HECTD4, HERC6, HIVEP2, HNRNPA3, HNRNPC, HNRNPF, HOMER2, HPSE, ICAM1, IFIT3, IFNGR2, IFT122, IFT172, IGF2BP2, IKBKB, IKZF3, IL6R, IPO7, IQCK, IRAK2, IRAK3, IRF9, ISG20, ITCH, ITGAX, ITPA, ITPKC, JMJD1C, KANSL3, KATNBL1, KIAA0825, KIAA1217, KIAA2012, KIF13B, KIF27, KIFC3, KLF5, LAP3, LARP4B, LCOR, LILRB3, LIMA1, LIMK2, LITAF, LPP, LRBA, LRRC37A, LYN, MACF1, MAP3K2, MAP3K8, MAP4K4, MCU, MDM2, MDM4, MEF2A, MET, METTL25B, MIER1, MOK, MON2, MORN1, MPV17L, MREG, MS4A8, MSI2, MTUS1, MUC16, MX1, MX2, MXD1, MYH14, MYH9, MYO1E, MYO5B, MYOF, N4BP1, N4BP2L2, NCOA3, NECTIN2, NEDD4L, NFAT5, NFIC, NFX1, NICN1, NOM1, NONO, NPEPPS, NSUN6, NT5C2, NUB1, NUDC, NUFIP2, NUMB, NUP50, NUP98, NWD1, OAS3, ODAD1, ODAD4, OSCP1, OTUD4, PARD3, PARP12, PCBD2, PDE7A, PERP, PEX13, PFKFB3, PGLS, PHACTR4, PHRF1, PHYKPL, PIP5K1A, PITPNB, PKD1, PLAC8, PLCH1, PLEKHA5, PLEKHA7, PLEKHG7, PLEKHH1, PLEKHS1, PLIN5, PML, PNPT1, POLA2, POLR2H, PPL, PPP1R13B, PPP2CA, PPP3CA, PPP4R2, PPP6R2, PRKD2, PRRC2B, PRRG4, PSAP, PSMB5, PTGES3, PTPN12, PTPRF, PTPRJ, PUM2, QKI, RAB11FIP1, RAB1A, RAB7A, RABGAP1L, RABL2B, RAP1B, RASA2, RASAL2, RBBP4, RBFOX2, RBM47, REL, RFX2, RFX3, RIGI, RILPL2, RIMS1, RIN2, RNF149, RNF19B, RNF213, RPL34, RPL7L1, RPSA2, RSPH10B2, RSPH9, RSRC2, RUNX1, SAMHD1, SCIN, SDE2, SEC14L3, SEC31A, SESTD1, SETD5, SFXN2, SHROOM3, SIAH1, SIRAL2, SLC2A3, SLC3A2, SLC6A6, SLC9A8, SLCO3A1, SLFN5, SLK, SLMAP, SMCHD1, SMG6, SMIM14, SMN2, SMYD3, SNTB2, SNX29, SNX6, SOAT1, SOBP, SORBS2, SQSTM1, STAG1, STAT3, STK38, STK40, SYTL1, SYTL3, TAB2, TAF8, TAPBP, TBL1XR1, TCF7L2, TCTN1, TEP1, TEX9, TIA1, TIPE1, TJP2, TJP3, TLK2, TMCC1, TMCO4, TMEM116, TMEM165, TMEM170A, TMEM62, TMEM67, TMEM87B, TMT1A, TNFAIP8, TNFRSF1B, TNFSF10, TOM1L2, TOR1B, TPCN1, TRERF1, TRIM14, TRIM22, TRIM5, TRMT2B, TTC39C, TTLL10, TTLL9, TUFT1, UBA6, UBE2H, UBE2R2, UBE3A, UBE3C, UBE3D, UBR2, UGCG, USP18, USP4, VASP, VAV1, VMO1, VMP1, VPS37B, WAC, WASF2, WDFY3, WDR83, WWTR1, XIAP, XPO1, XRN1, YBX1, YTHDF3, YWHAE, YWHAZ, ZC3HAV1, ZDHHC7, ZFAND3, ZMIZ2, ZMYM2, ZNF121, ZNF217, ZNF440, ZNF564, ZNF608, ZNF83, ZNF84
Column: pone.0307450.s002.xlsx-SARS-CoV-2HighvsLow-Hugo_Symbol

Paper: PMC11343423
